Paper: PMC9873981 (part 15 of 20)
Gene lists read by software from the paper's tables and supplementary files (Rummagene). Names were converted to human gene symbols, whatever the organism studied; row order is not kept.

Column: mmc4.xlsx-BrM_Val18-Hugo_Symbol
Genes (1116): AASS, ABCA13, ABCC5, ABCD2, ABCF1, ABHD1, ABHD4, ABLIM2, ABRA, ACACB, ACAT1, ACBD4, ACBD7, ACLY, ACSBG1, ACSM2A, ACSM2B, ACTR8, ACVR1C, ACVR2A, ADAD2, ADAM12, ADAMTS19, ADAMTS20, ADAMTSL3, ADCY8, ADGRA2, ADGRB1, ADGRE3, ADGRF4, ADGRL3, ADH5, ADHFE1, ADIPOR1, AEBP1, AFG2A, AGAP2, AGAP5, AGBL4, AGFG1, AGMO, AGXT2, AIF1L, AKAP1, AKR7L, ALB, ALDH16A1, ALDH1L1, ALDH2, ALG5, AMBN, AMBRA1, AMDHD1, AMN1, AMPD1, ANGPT1, ANGPTL1, ANK1, ANK3, ANKH, ANKIB1, ANKRD17, ANKRD28, ANKRD30A, ANKRD30B, ANKRD30BL, ANKRD33B, ANKRD36, ANKS1B, ANO10, ANO5, ANO6, ANTXR1, ANXA6, AOAH, AOPEP, AP5Z1, APAF1, APCDD1L, APEX1, APPBP2, AQP10, ARHGAP26, ARHGAP31, ARHGEF15, ARHGEF18, ARHGEF3, ARHGEF6, ARID1A, ARL17B, ARMC8, ARMH3, ARPP21, ARRB1, ARSI, ASIC1, ASTN1, ATP1A2, ATP2B2, ATRIP, ATRX, ATXN2L, ATXN3L, AWAT2, AXDND1, B3GALNT1, BBS12, BBS9, BCAN, BCO1, BCR, BDKRB2, BEND4, BHLHE22, BICC1, BICD1, BLTP3B, BMP6, BMPR1B, BNIP5, BOLL, BRCA2, BRIP1, BRSK1, BSPRY, BSX, BTN2A2, C12orf42, C1orf226, C4orf54, C6orf141, CA3, CA8, CACNA1C, CACNA1E, CACNA1G, CACNA1S, CACNA2D3, CACNA2D4, CADPS2, CAMKMT, CAMKV, CAPN11, CAPRIN2, CARD11, CARMIL2, CASR, CBL, CC2D1A, CCDC13, CCDC141, CCDC38, CCDC57, CCDC88C, CCDC93, CD160, CD1A, CD248, CD7, CD84, CDCP2, CDH18, CDH22, CDHR3, CDKL3, CELA3A, CENPH, CENPL, CENPT, CES2, CES5A, CFAP46, CFAP61, CFD, CHAT, CHCHD2, CHCT1, CHD8, CHL1, CHLSN, CHRNA4, CHRNB3, CHST2, CIAO2A, CKAP5, CLEC1A, CLEC2B, CLEC5A, CLIP4, CLPTM1, CMTR2, CNBD1, CNTN2, CNTN3, CNTN5, CNTN6, COBL, COL11A1, COL14A1, COL15A1, COL20A1, COL22A1, COL27A1, COL2A1, COL4A1, COL5A2, COL5A3, COL6A1, COL6A2, COL6A5, COL7A1, COLEC12, CORO2A, COX11, COX6B2, CPA3, CPB1, CPS1, CR1, CRACR2A, CRB2, CREBBP, CREM, CRY1, CSAG1, CSMD1, CSMD3, CSPG5, CTNNA3, CTNND2, CTSG, CUBN, CWC27, CWF19L1, CYFIP2, CYP11B2, CYP26B1, CYP3A5, CYP4B1, CYP4F22, CYREN, CYRIB, CYTIP, DBN1, DCDC1, DDX49, DDX60, DELE1, DENND5A, DEPDC1, DEPDC5, DGKB, DHCR24, DHRS4L2, DLEC1, DLGAP5, DLL3, DNAAF2, DNAH10, DNAH2, DNAH3, DNAH7, DNAH9, DNAJC13, DNHD1, DOCK1, DOCK2, DOCK3, DOCK4, DPF3, DPP10, DPY19L4, DPYSL4, DRD1, DTNB, DYDC1, ECE2, EDA2R, EDAR, EDN1, EDRF1, EFCAB5, EFCAB6, EFCAB8, EFL1, EIF3L, EIF4G1, ELAPOR1, ELAVL4, ELL, ELOVL7, ELP2, ELP4, EMG1, EML2, EPHA1, ERICH3, ERICH6, ERN1, ESR1, ETAA1, EVL, EVX1, EXOC3, FABP1, FAF1, FAH, FAM131B, FAM135B, FAM161A, FAM163A, FAM20B, FAM47C, FANCA, FANCB, FANCD2, FANCF, FANCL, FANCM, FANK1, FAT2, FAT3, FAT4, FBXL18, FBXO38, FBXW10B, FCGBP, FCHO1, FCN2, FCRL3, FCRL4, FCRL5, FERD3L, FGA, FGD6, FGF13, FKTN, FLT1, FN1, FNBP1, FNBP4, FOLH1, FRAS1, FRMD1, FRYL, FSTL4, FUNDC2, FYCO1, GAA, GABBR1, GABBR2, GABRA2, GABRA6, GABRG2, GALM, GALNT18, GALNT5, GARIN3, GAS7, GATA5, GBP7, GCC2, GCK, GCSAML, GDF10, GGA2, GHR, GIP, GJA8, GJB4, GJC2, GJD2, GLB1L2, GLB1L3, GLDC, GLE1, GLT8D1, GNAT3, GNG2, GNS, GPR63, GPX6, GRAP2, GRB7, GRID2, GRIK3, GRK1, GRM1, GRM7, GSTA1, GUCY1A2, GYG1, H2BC15, H3C3, HACE1, HAPLN3, HAUS5, HCN2, HCN3, HDAC2, HDAC8, HDLBP, HDX, HEATR4, HECTD1, HECW1, HECW2, HES3, HESX1, HGF, HGSNAT, HHIP, HIF3A, HLX, HMCN1, HMCN2, HNF4G, HOATZ, HOGA1, HPSE2, HSPA4, HTR3E, HYAL3, HYDIN, IDUA, IFITM10, IFNA5, IFT122, IFT38, IL1R2, IL33R, INPP4B, INPP5D, INSC, INSRR, INTS3, IQCF1, IQUB, IRAK4, IRGQ, IRX4, ITGA2, ITGA8, ITGAD, ITGB2, ITGB3, ITGB5, ITK, ITM2A, JKAMP, JPH2, KANSL1, KAT7, KCNC2, KCNH5, KCNH6, KCNH8, KCNJ12, KCNK2, KCNMB4, KCNQ1, KCNQ4, KCNT2, KCNU1, KCTD3, KDM5A, KEL, KIAA1549, KIDINS220, KIF13A, KIF13B, KIF17, KIF18A, KIF26A, KIF4B, KIFC1, KIR2DL4, KIR3DL2, KLF17, KLF18, KLF8, KLRG1, KMT5C, KNDC1, KRAS, KRT20, KRT34, KRT37, KRT73, KRTAP12-2, KRTAP13-3, KRTAP19-1, KRTAP20-2, KRTAP5-10, KRTAP6-1, KY, L1CAM, LAIR1, LAMA1, LAMB4, LCE3A, LDB2, LDLRAD1, LEF1, LGR6, LHCGR, LHFPL3, LHX6, LILRA5, LILRB2, LILRB4, LIMS1, LIN7A, LIPJ, LIPM, LIPN, LIX1, LMBRD2, LOXHD1, LRFN5, LRP1, LRP1B, LRP2, LRRC7, LRRN2, LRRN3, LRRTM1, LSAMP, LTBP3, LUC7L3, LUZP2, LY6K, LYLDT1, LYST, LYZL4, MACF1, MADCAM1, MAEA, MAEL, MAGEA11, MAGEA12, MAML2, MAN1B1, MARCO, MCUB, MDGA1, MED14, MEDAG, MEGF8, MEIS1, MEIS2, MEN1, METTL17, MGAM2, MIA3, MKI67, MKRN3, MLLT11, MMADHC, MMP17, MMP26, MMUT, MORC2, MPV17L, MPZL1, MRC1, MROH1, MROH7, MRPL53, MRTFA, MSH2, MSLN, MT1A, MTMR10, MTNAP1, MTRR, MTTP, MUC16, MUC17, MUC2, MUC4, MUC5AC, MUC5B, MXD1, MYBPC3, MYF6, MYH13, MYH3, MYH8, MYLK3, MYO1A, MYO3B, MYO7A, MYT1L, NALF2, NBPF1, NBPF8, NCAM1, NDOR1, NDRG2, NEB, NEBL, NEK8, NEO1, NETO1, NEU4, NF1, NFASC, NFIC, NID2, NIT1, NLRP12, NMNAT2, NMS, NOP2, NOVA1, NPAP1, NPAS3, NPM2, NPTX2, NPY1R, NR5A2, NRBP1, NRCAM, NRG3, NRG4, NRXN1, NSUN5, NTNG1, NTNG2, NUMA1, NWD1, NWD2, NXF3, NXPE2, NXPH2, OBP2B, OBSCN, ODF1, OLFM1, OR10A3, OR10A4, OR10R2, OR10Z1, OR11G2, OR12D2, OR13C4, OR14A2, OR1C1, OR1J1, OR1L4, OR2A5, OR2D3, OR2M5, OR4C11, OR4K13, OR4N2, OR52L1, OR5AK2, OR5AN1, OR5B3, OR5K3, OR5M10, OR6N1, OR8G5, OR8K5, ORC1, ORC4, OSBPL1A, OSBPL6, OTC, OTOA, OTOG, OTOGL, OTOL1, OVCH1, PAK3, PAK5, PAM, PANK4, PAPOLB, PAPPA2, PARP11, PARP4, PATL2, PBX1, PCARE, PCDH10, PCDH17, PCDHA10, PCDHB7, PCDHGC5, PCNP, PCSK5, PDCL2, PDE10A, PDE11A, PDE3A, PDE4D, PDE4DIP, PDE6B, PDGFRB, PDLIM5, PDSS1, PDXDC1, PDZRN3, PDZRN4, PF4, PF4V1, PFAS, PFKFB1, PFKFB3, PGM2, PGR, PHF14, PHGDH, PIEZO1, PIEZO2, PIK3CG, PINLYP, PIWIL1, PKD1L2, PKD2L1, PKHD1L1, PKLR, PKN2, PKP2, PLA1A, PLAT, PLB1, PLCB2, PLEKHG3, PLEKHG4, PLPP1, PLXNB2, PNLIPRP2, PNPLA3, PNPLA7, POFUT2, POLE, POLR1F, POLR3B, POMGNT2, POP7, POTEC, POTEJ, PPARGC1A, PPEF2, PPFIA2, PPFIBP1, PPP1CB, PPP2CA, PPP2R2B, PPP2R3A, PPY, PRAMEF2, PRDM15, PRELP, PREP, PREX1, PRH2, PRKCQ, PRL, PRLHR, PROS1, PRPF6, PRR16, PSAP, PSG1, PSG4, PSG8, PSMA1, PTK2, PTP4A1, PTPRC, PTPRD, PTPRN2, PTPRT, PTPRU, PXDN, PXK, PYCR3, PYGO2, RAB19, RAB23, RAB2A, RAB44, RAB4A, RABGAP1L, RABL3, RAD18, RADIL, RAPGEF4, RAPH1, RASGEF1B, RBP3, RCE1, RCN1, RCN3, RECK, REEP6, REG1B, REG3A, RELN, RERE, RET, REXO5, RFC4, RFX4, RIC8B, RICTOR, RIF1, RIMS2, RIPK4, RNF10, RNFT2, RORB, RPIA, RPL23, RPS6KB2, RPTOR, RRP12, RRP15, RSBN1, RSL1D1, RUNDC3A, RXRA, RYR2, RYR3, SACK1B, SAFB, SAMTOR, SAXO6, SCN1A, SCN3A, SCN3B, SCN4A, SCNN1D, SCRN2, SDHAF3, SDK1, SEC14L1, SEC16B, SEC23A, SEC24D, SEL1L3, SEMA5A, SEMG2, SEPTIN12, SEPTIN9, SERPINA11, SERPINA5, SERPINB8, SERTAD1, SETD7, SFTPB, SGK3, SH3TC2, SH3YL1, SHC4, SHISA9, SHOC1, SI, SIM1, SIM2, SINHCAF, SLAMF1, SLAMF7, SLC12A3, SLC1A2, SLC22A14, SLC22A4, SLC25A13, SLC27A2, SLC29A4, SLC2A11, SLC2A3, SLC30A6, SLC35F4, SLC35G5, SLC38A1, SLC3A2, SLC44A1, SLC44A2, SLC4A1AP, SLC4A4, SLC52A3, SLC5A12, SLC5A7, SLC5A8, SLC6A12, SLC6A13, SLC6A20, SLC6A5, SLC7A5, SLC9A9, SLC9C2, SLCO1B3, SLCO1C1, SLCO2A1, SLIT3, SLITRK3, SMAD7, SMAP2, SMC1B, SNAP25, SNRK, SNTG1, SNTG2, SNU13, SORCS3, SOX13, SP140L, SPAG16, SPAG17, SPATA1, SPATA31A1, SPATA31A6, SPATA31D1, SPATA6, SPATS1, SPECC1, SPECC1L, SPEG, SPINK9, SPMAP2L, SPOCK3, SPON1, SPOP, SPRED1, SPTA1, SPTB, SRRT, SSB, SSBP1, SSH2, SSTR3, ST7L, STAB2, STAG3, STK31, STK36, STON2, STRN, STX5, STXBP4, STXBP5L, SUGP2, SUN3, SVEP1, SYCE1, SYCP2L, SYNDIG1, SYNGR4, SYT14, SYT7, TACC1, TACO1, TANK, TAP2, TARS1, TAX1BP1, TBC1D1, TBC1D22A, TCEAL3, TCFL5, TDRD15, TDRD6, TEC, TENM4, TESC, TEX101, TEX14, TG, TIAL1, TIAM1, TINAG, TIPE1, TLL2, TMC3, TMED1, TMEM102, TMEM130, TMEM132C, TMEM175, TMEM182, TMEM192, TMEM202, TMEM203, TMEM236, TMEM52B, TMEM63B, TMOD3, TNFRSF11B, TNFSF18, TNN, TNNI3K, TNR, TNRC18, TNRC6A, TOGARAM1, TOR1AIP1, TP53, TPCN1, TPK1, TPM1, TPTE, TPTE2, TRABD2B, TRIL, TRIM48, TRPA1, TRPC7, TRPM1, TSGA13, TSPAN6, TSR1, TTF1, TTLL10, TTN, TTYH1, TUBB8B, TUBGCP2, TULP2, TXNDC12, TYR, UBE2D2, UBE2E2, UBE2Q1, UBE2W, UBE3B, UBR7, UBTD1, UCK2, UGT1A8, UGT2A1, UGT2B11, UGT2B4, ULBP3, UMOD, UNC119, UNC13C, UNC13D, UNC45B, UNC5C, UPP1, URB1, USH2A, USP17L18, USP17L30, USP22, USP4, USP51, USP6NL, UTP25, VCAN, VEGFC, VGLL3, VIT, VWA5A, VWF, WAC, WDFY4, WDPCP, WDR27, WDR49, WDR53, WDR62, WDR72, XIRP1, XPC, XPNPEP3, ZBBX, ZBTB20, ZBTB47, ZC3H13, ZDHHC20, ZFAT, ZFR2, ZFYVE1, ZFYVE26, ZIM3, ZKSCAN8, ZNF106, ZNF169, ZNF20, ZNF25, ZNF267, ZNF354A, ZNF43, ZNF468, ZNF479, ZNF506, ZNF507, ZNF511-PRAP1, ZNF513, ZNF532, ZNF548, ZNF607, ZNF616, ZNF619, ZNF630, ZNF644, ZNF649, ZNF653, ZNF664, ZNF675, ZNF697, ZNF7, ZNF729, ZNF764, ZNF780B, ZP2, ZPBP, ZRANB2, ZSCAN1

Column: mmc3.xlsx-BrM32-Hugo_Symbol
Caption: p < 0.001. See also Table S1. Table S1A, Table S1B, and Table S1C, **Table S2. Annotated variants across the immunogenomics cohort (n = 30), related to Figures 1, 2, and S1**  Table S2. Annotated variants across the immunogenomics cohort (n = 30), related to Figures 1, 2, and S1
Genes (1023): AADACL2, ABCA12, ABCA13, ABCA3, ABCB5, ABCC11, ABCC2, ABHD12, ABI3BP, ABLIM3, ABTB2, ACAN, ACE, ACSM2B, ACSS3, ACTL8, ADAM11, ADAM19, ADAM30, ADAM32, ADAMTS14, ADAMTS16, ADAMTS3, ADAMTS5, ADAMTSL2, ADCY10, ADCY2, ADCY5, ADGB, ADGRB1, ADGRL2, ADGRV1, ADH7, AGBL2, AGPAT4, AIMP2, AK4, AK5, AK7, AK9, AKAP9, AKR1C1, ALDH3A1, ALK, ALOX12B, ALPK3, ALX1, ANKRD18A, ANKRD26, ANKRD29, ANKRD36, ANKRD36B, ANKRD36C, ANO10, ANO4, ANTXR2, ANXA11, APBB1IP, APBB2, APMAP, APP, ARHGAP18, ARHGAP25, ARHGAP40, ARHGEF17, ARHGEF4, ARPP21, ARSH, ASB18, ASIC2, ASPM, ASTN1, ASTN2, ASXL3, ATAD3C, ATF6B, ATIC, ATP12A, ATP5MG, ATP8A2, ATP8B4, ATXN7L1, AVPI1, B3GAT2, BARHL2, BAZ1A, BBS12, BCAS1, BCR, BEND6, BLTP1, BMPR2, BNIP3L, BPI, BPIFB6, BRCA1, BRCA2, BRINP3, BRMS1L, BRSK2, BRWD1, C1orf105, C1orf162, CAB39L, CACNA1A, CACNA1C, CACNA1I, CACNA1S, CADM3, CAGE1, CALB2, CALHM3, CALN1, CALU, CAMK2B, CAMTA1, CARNMT1, CASP9, CAT, CATSPERG, CAVIN2, CBL, CCDC148, CCDC15, CCDC17, CCDC39, CCDC51, CD163, CD7, CDC20B, CDC50A, CDH12, CDH13, CDH18, CDH4, CDH9, CDK13, CDR2, CEACAM1, CECR2, CELSR3, CENPF, CEP131, CEP164, CEP192, CEP250, CERS5, CFAP46, CHCT1, CHD5, CHORDC1, CHSY3, CHTF18, CIDEA, CLCA1, CLCN1, CLCN2, CLCN7, CLDN14, CLIC4, CLSPN, CLTCL1, CLYBL, CNGB1, CNGB3, CNTNAP2, COL11A1, COL13A1, COL15A1, COL18A1, COL1A1, COL1A2, COL23A1, COL5A2, COL6A2, COL7A1, COLEC11, COLGALT2, COLQ, COPS7B, COQ5, CORO7, COX6A2, CPA2, CPAMD8, CPLX4, CPS1, CPSF1, CPSF7, CPXM1, CPXM2, CR2, CREB3L3, CREBZF, CREM, CRIP3, CROCC, CSF1, CSF1R, CSF2RA, CSMD3, CSNK1G2, CTNND2, CUTA, CUX1, CWF19L2, CXADR, CYP4F2, CYRIB, DAG1, DBF4B, DCC, DCDC1, DCTN1, DCX, DDO, DDRGK1, DDX1, DDX11, DEF8, DENND2A, DENND2B, DGKA, DGKG, DHCR7, DHRS11, DHX30, DHX38, DIS3, DKC1, DLEC1, DLGAP3, DNAH11, DNAH12, DNAH14, DNAH17, DNAH6, DNAH9, DOC2B, DOCK2, DOCK4, DOCK7, DPP10, DPYS, DUOXA2, DUSP1, DUSP14, DUSP2, DVL1, ECE2, EFCAB14, EFNA2, EFR3A, EGFLAM, EGR2, EI24, EIF3B, ELAVL3, EMSY, ENDOV, ENG, ENPP6, ENPP7, ENTPD1, ENTREP3, EP400, EPHA3, EPHA5, EPHA6, EPOR, ERCC2, ERICH2, ESRRB, ESYT3, EVC2, EVX1, EXOC3L1, EXOC3L2, EXT2, EYS, FAF2, FAM114A2, FAM135B, FAM168B, FAM186A, FAT1, FATE1, FBRS, FBXL17, FCAMR, FCER1A, FCGR2A, FDXR, FER1L6, FGD4, FGF13, FGFRL1, FHOD3, FICD, FLNA, FLT4, FMN2, FMOD, FN3KRP, FNDC3B, FOLH1, FOXC2, FRAS1, FREM1, FSD1L, FTO, FXYD4, FYB1, GABBR2, GABPB1, GAL3ST4, GALNT12, GALNT15, GANC, GAREM2, GARIN2, GBGT1, GDPD2, GEN1, GFRA1, GFRA3, GIMAP1, GIT1, GK5, GLB1L2, GLB1L3, GLIS1, GLMN, GNAO1, GNG11, GNGT1, GOLGA6A, GOLGA6L2, GOSR2, GPANK1, GPR160, GPR68, GRAMD1A, GRAMD1B, GRIA1, GRIN2C, GRIP2, GRK5, GRM5, GTF2F2, GTF3C1, GTF3C3, GUSB, HAL, HBS1L, HBZ, HCLS1, HDGFL1, HDHD5, HEATR5A, HEG1, HELZ2, HERC1, HIF3A, HK2, HMBS, HMCN2, HOATZ, HOMER3, HOOK2, HOXA10, HOXA13, HSPB3, HYAL3, HYDIN, ID1, IFT56, IGDCC3, IGF1R, IGF2R, IGFALS, IGFN1, IGLON5, IGSF1, IGSF11, IGSF9B, IKBIP, IKBKB, IL10, IL1RAPL1, IL32, IL36R, INHBA, INMT, INPP5A, INPP5B, INSC, INTS4, IQGAP3, IRX4, ITGA10, ITGA11, ITGA2, ITGA8, ITGB3, ITGB3BP, ITIH1, ITIH6, JPH4, JPT1, JUND, KALRN, KANK4, KAZN, KCNA4, KCNC1, KCNH6, KCNIP4, KCNJ1, KCNJ12, KCNMA1, KCNQ2, KCNS1, KCNV1, KCP, KCTD10, KCTD17, KCTD3, KCTD7, KDM2B, KDR, KIAA0930, KIF13A, KIF17, KIF18A, KIF21A, KIF6, KIR2DL3, KIR2DL4, KIR2DS4, KITLG, KLF18, KLHDC10, KLHL18, KLHL28, KLK2, KMT2A, KMT2C, KRAS, KRT12, KRT77, KRTAP10-12, KRTAP13-3, KSR2, LAD1, LAG3, LAIR2, LAMB4, LATS1, LAX1, LCE1B, LCN1, LCN15, LDLR, LDLRAD1, LDLRAD3, LGALS12, LIG3, LILRA4, LMAN2, LMF2, LPA, LRBA, LRFN2, LRFN5, LRIT1, LRP12, LRP2BP, LRRC66, LRRC7, LRRC9, LSS, LTA4H, LTBP1, LUZP2, LYPD6, MAL2, MANSC1, MAP1LC3BP1, MAP2, MAP2K2, MAP3K7, MAP3K9, MAP4K1, MAP9, MARK2, MAST1, MATK, MATN3, MBD5, MBTD1, MCF2L, MCM3AP, MCM5, MED12L, MEIOSIN, MEIS1, MEIS2, MEIS3, METAP2, METTL9, MFSD2A, MGA, MGAM, MGAM2, MLLT10, MMP10, MOV10, MPPED2, MRE11, MRI1, MROH2A, MROH5, MRPL52, MRTFB, MS4A6A, MSX1, MT-ND2, MT-ND4, MTCL1, MTF2, MTO1, MTOR, MTRR, MTSS1, MUC12, MUC16, MUC19, MUC2, MUC5B, MYBPC3, MYH11, MYH14, MYH15, MYH4, MYH7, MYH8, MYO1A, MYO1B, MYO1F, MYO7A, MYOM1, MYRIP, NAA35, NACAD, NARS2, NAT16, NBPF9, NCKAP1, NCKAP1L, NCSTN, NDN, NDRG2, NDUFA5, NEB, NEK8, NEU2, NF2, NFIX, NFXL1, NHS, NIPAL2, NIPSNAP1, NKX6-3, NLGN4X, NLRP13, NLRP3, NLRP6, NLRP7, NME1, NOL4L, NPM1, NPSR1, NR2C2, NRG3, NRXN1, NRXN3, NT5DC3, NUPR2, NYAP1, OGA, OLFM3, OPHN1, OPN1SW, OPN5, OR10A5, OR10H2, OR11H2, OR14I1, OR2J1, OR2M3, OR2T34, OR4A5, OR4D1, OR4D9, OR51S1, OR52E6, OR52K1, OR52N1, OR5B21, OR5M11, OR6P1, OR9G1, OSBP, OSBPL5, OSM, OSR2, OTOA, OTOG, P2RX4, PABPC4L, PADI1, PANO1, PANX1, PCDH10, PCDH11X, PCDH11Y, PCDH15, PCDH19, PCDHB10, PCDHB14, PCDHB4, PCDHGA3, PCDHGB2, PCDHGB4, PCNX1, PDCD1, PDE5A, PDGFA, PDGFRB, PDS5A, PDXK, PDZRN3, PEG3, PELO, PENK, PEPD, PERM1, PEX26, PFN2, PGBD1, PGR, PHF20L1, PHKA1, PHRF1, PICALM, PIDD1, PIGS, PIH1D1, PIK3R5, PIKFYVE, PKHD1, PLA2G4D, PLEC, PLEKHA5, PLEKHD1, PLEKHG6, PLEKHG7, PLSCR2, PLSCR5, PLTP, PLXNB3, PMFBP1, POLD1, POLR1A, POLR2D, POMGNT1, POMT2, POU6F2, PPARG, PPEF2, PPP1R15B, PPP1R8, PPP2R2C, PPP6C, PRADC1, PRB4, PRCP, PRDM15, PRDM6, PRDM9, PREX1, PRKCG, PRKRA, PRR23A, PRRT1, PRSS2, PRSS38, PRTN3, PRXL2C, PSD, PTCHD4, PTK2, PTN, PTPN14, PTPRC, PTPRD, PTPRH, PTPRQ, PUF60, PXDN, PXDNL, RAB10, RAB34, RAB6B, RAD23B, RAI14, RALY, RALYL, RAP1GDS1, RAPGEF2, RARA, RASGEF1A, RB1, RBKS, RBL1, RBM19, RBMXL2, REG1A, REG1B, REG3G, RELN, RESF1, RETNLB, RFC2, RFPL1, RFPL2, RFPL4B, RFX3, RGS14, RHCG, RHPN1, RICTOR, RIDA, RIMS2, RNASEH2B, RNF121, RNF20, RNGTT, ROBO3, RP1L1, RPGRIP1L, RPL28, RPL37A, RRBP1, RSAD2, RTP1, RUNDC1, RUNX1T1, RYR2, SALL1, SAMD12, SAMD13, SAMD9, SBDS, SBK1, SBNO2, SCAP, SCARF2, SCG5, SCN10A, SCN5A, SDHA, SDHAF3, SDK1, SDS, SEC31A, SEC63, SELPLG, SEMA3E, SETD5, SEZ6L, SFTPD, SFXN4, SGCE, SGK3, SH2D3C, SH3BGR, SH3BP2, SI, SIGLEC10, SIGLEC11, SIGLEC15, SIMC1, SLC13A5, SLC1A3, SLC25A39, SLC29A2, SLC2A5, SLC30A5, SLC34A1, SLC35B3, SLC35G1, SLC36A2, SLC38A1, SLC39A7, SLC44A5, SLC4A11, SLC51A, SLC6A12, SLC6A17, SLC6A18, SLC6A4, SLC6A7, SLCO1B1, SLCO1B3, SLCO4A1, SLF1, SLF2, SLIT3, SLITRK1, SLK, SLMAP, SMAD3, SMAD4, SMARCC2, SMG1, SMIM17, SMO, SMOC1, SNAI2, SNAPC4, SNCA, SNRNP70, SNX30, SORCS1, SPATA20, SPATA31C2, SPATA31D1, SPATA31D3, SPCS2, SPDL1, SPDYE1, SPECC1L, SPMAP2L, SPO11, SPOCK3, SPRED1, SRRM3, SRRT, SRSF10, SSTR4, ST6GAL2, STAB2, STARD4, STX4, SUGP1, SULT1E1, SYCP1, SYNCRIP, SYNE1, SYNE2, SYNGR2, TAAR6, TAB3, TAF13, TAF4B, TAF7L, TBC1D28, TBC1D8B, TBK1, TBXAS1, TBXT, TC2N, TCP10L, TDG, TDRD5, TDRD9, TECPR2, TENT4A, TENT5D, TEP1, TERT, TFR2, TG, TGIF2, TGM5, TGS1, THRAP3, THSD7B, TIAM1, TIAM2, TIMP4, TINAG, TLE5, TLR5, TM4SF18, TM9SF3, TMC2, TMCO4, TMEM108, TMEM131L, TMEM150A, TMEM176A, TMEM201, TMEM52B, TMEM63C, TMEM64, TMPO, TMTC2, TNFRSF8, TNIK, TNK2, TNNI3K, TNNT3, TNPO1, TNPO2, TNPO3, TOPAZ1, TP53, TPK1, TPO, TPTE, TRAPPC8, TRDMT1, TRIM22, TRIM26, TRIM49B, TRIM54, TRIM68, TRIO, TRPC1, TRPC4, TRPM6, TSPAN2, TSPAN33, TSPOAP1, TSTD2, TTC3, TTLL12, TTLL3, TUBA1B, TUBGCP3, TUBGCP6, TULP3, TXNDC8, TXNRD3, TYK2, UBA52, UBASH3B, UBE4A, UBN2, UBR1, UFD1, UGT2B7, UNC13D, UNC79, UPB1, UPF2, USP17L22, USP32, USP40, USP44, USP48, USP6, UTP4, VCAN, VPS13B, VWF, WDFY4, WDR59, WNK1, WNK2, WNK3, WT1, WWC2, XKR9, XPA, ZAN, ZBP1, ZBTB20, ZBTB48, ZC2HC1B, ZC3H12C, ZCCHC17, ZCCHC24, ZDHHC13, ZDHHC24, ZFAT, ZFHX4, ZFP36L1, ZFPM2, ZFYVE27, ZMIZ1, ZNF100, ZNF138, ZNF25, ZNF32, ZNF345, ZNF382, ZNF408, ZNF414, ZNF415, ZNF43, ZNF431, ZNF451, ZNF468, ZNF512, ZNF543, ZNF560, ZNF630, ZNF697, ZNF711, ZNF749, ZNF786, ZNF80, ZNF831, ZNF836, ZNF92, ZNF99, ZNRF3, ZSWIM6, ZYG11B

Column: mmc3.xlsx-BrM35-Hugo_Symbol
Genes (712): AARS1, ABCA10, ABCC2, ABHD1, ABLIM3, ACKR4, ACTRT2, ADAM21, ADAM23, ADARB1, ADGRB1, ADGRD1, ADGRG3, ADGRL2, ADM5, AFP, AHCYL2, AHNAK, AKR1C3, AKT1, ALDH9A1, ALPK3, AMBRA1, AMIGO3, ANK3, ANKDD1A, ANKIB1, ANKRD52, ANKRD9, ANO10, ANO6, AP2B1, AP3S1, APC, AREL1, ARFGAP1, ARHGEF1, ARID1B, ARL13B, ARMCX4, ARMH3, ARX, ASCC1, ATP13A2, ATP13A3, ATP13A4, ATP2A3, ATP5F1C, AUTS2, BACE2, BAIAP2, BANP, BBS2, BBS5, BEAN1, BLTP2, BMP3, BNIP3, BOC, BRCA1, BRCA2, BTN3A1, BTN3A3, C16orf95, C1orf94, C21orf58, C2orf68, CA10, CABP2, CACHD1, CACNA1E, CACNA1F, CACNG7, CAMSAP3, CAPNS2, CARD14, CARM1, CARMIL1, CARS1, CASZ1, CATSPERZ, CBR3, CBX7, CCDC142, CCDC181, CCDC183, CCDC61, CCDC87, CCKBR, CCNB1, CCNL1, CD163L1, CD22, CD300LG, CDAN1, CDK12, CDRT15L2, CENPVL3, CEP164, CEP350, CERK, CFAP210, CFAP47, CFAP73, CHMP4A, CHRNA4, CHRND, CIROZ, CLCA4, CLDN22, CLDN7, CLEC14A, CLEC2D, CLIP1, CMPK2, CNOT3, CNP, COBL, COG1, COL14A1, COL20A1, COL21A1, COL2A1, COL3A1, COL4A5, COL5A3, COL9A3, COQ10B, COX4I2, CPN1, CPNE8, CRAMP1, CREB3L4, CREB5, CRMP1, CRYZ, CSH1, CT83, CTNNA1, CTNNBL1, CTNND2, CYP2A13, CYP2S1, CYP3A4, CYP7B1, DAPK1, DARS2, DCAF8L2, DCDC1, DCDC2C, DCUN1D2, DDI2, DDX11, DDX41, DDX51, DDX54, DECR1, DELE1, DENND1C, DEPDC4, DESI1, DGKA, DHRS13, DLEC1, DLGAP3, DLGAP4, DLL1, DLL3, DMAC2L, DNAAF2, DNAAF5, DNAH10, DNASE1L1, DNM1, DOCK2, DOK5, DPYSL5, DRC5, DSPP, DTX2, DUOX1, DUSP11, DUSP12, DYNC2H1, DZIP1L, EARS2, ECEL1, ECM1, ECT2L, EDARADD, EFTUD2, EHD2, EIF4G1, ELAPOR1, ELP1, ELP5, EML1, EMSY, ENDOV, ENTPD7, EPHA5, EPHA6, EPN1, EPPK1, ERAL1, ERBB2, ERCC6, ETS1, EVL, EXOSC10, EZHIP, F8, FAM161B, FAM177A1, FAM193A, FAM209B, FAM20C, FAM222A, FAM222B, FAM229A, FAM47E, FAT4, FBXW12, FDXR, FER1L6, FFAR1, FHOD3, FKBP15, FKRP, FLT1, FN3K, FOXJ2, FRAS1, FRMD8, FXN, FYB1, FYN, FZD9, GABRA5, GALNT15, GAPVD1, GARRE1, GAS2L1, GCKR, GLE1, GLG1, GLI1, GLP1R, GMFB, GMPR, GNA15, GNAS, GNS, GOLGA3, GOLGB1, GOLM2, GORASP2, GPATCH3, GPI, GPX4, GRAMD1A, GRB10, GRB7, GRHL3, GRIFIN, GRIN1, GRINA, GRTP1, GSTO1, GTF2I, GTF2IRD1, GUF1, H4C11, HCN3, HECW2, HGFAC, HIPK2, HMGN3, HNRNPLL, HOXD11, HRH1, HSF5, HTT, HUNK, IDO1, IER5L, IFI27, IGF2R, IL12RB2, IL15RA, IL17F, INKA2, INPP5K, INTS1, IPO11, IRS1, ISCA2, ISOC2, ISYNA1, ITGA2B, ITGA5, IZUMO1, JADE1, KCNH6, KCNK12, KDM6A, KIAA0319, KIF13A, KIF5C, KIZ, KLHDC4, KLHL12, KLRC4, KMT2C, KMT2D, KPTN, KRT16, KRT19, KRT28, LAPTM4B, LDLR, LENG9, LHFPL3, LHFPL7, LILRB4, LIN28B, LMX1A, LONP1, LOXHD1, LRRC26, LRRC37B, LSM12, MACC1, MAFF, MAN2C1, MAP3K10, MAP3K13, MAP3K15, MAP3K21, MAP4, MAP4K4, MAPK1, MAPK8IP3, MAPKBP1, MAST1, MCF2L, MCOLN3, MECOM, MED13, MED24, MEIOB, MET, METTL1, METTL17, MIGA1, MLH1, MMP19, MNDA, MNMIP1, MOG, MORF4L2, MOV10L1, MPDZ, MPP1, MRC1, MRGPRX3, MROH5, MS4A3, MS4A4E, MSH2, MTA3, MTCL2, MTHFSD, MTMR11, MTSS1, MXRA7, MYEF2, MYH1, MYH14, MYH8, MYLK2, MYO1F, MYOF, MZF1, NACA, NADK2, NCOA7, NCOR2, NDC80, NEK2, NEK5, NEK9, NETO1, NF2, NFS1, NMD3, NNT, NOD1, NOL4, NOSIP, NOSTRIN, NOVA2, NPAT, NR2F1, NRROS, NRXN1, NTAQ1, OASL, OBSCN, ODAD3, OPN3, OR11A1, OR3A2, OR4K2, OR5A2, OR5K1, OR5V1, OR8D4, OR8H1, OR8J1, ORC1, OVCH1, OXSR1, P4HA3, PACC1, PACS1, PACSIN1, PAK4, PANX3, PATE1, PAX6, PCDH19, PCDHA8, PCGF2, PCSK4, PCSK5, PCSK6, PDE5A, PDE6C, PDE8A, PEAK3, PEDS1-UBE2V1, PEPD, PEX14, PEX6, PGAP3, PHF20L1, PHF21B, PHKA1, PHKB, PHOX2B, PIEZO1, PIEZO2, PIKFYVE, PIPOX, PIWIL4, PKHD1L1, PKN3, PKP2, PKP4, PLAUR, PLCB2, PLEKHG3, PLOD2, PLXNB3, POLR3B, POU6F2, PPEF1, PPIL6, PPL, PPM1F, PPM1K, PQBP1, PRDM14, PRKAA2, PRKAG2, PRMT2IP, PRMT5, PRMT9, PROSER2, PRRC2B, PRSS2, PRSS22, PRSS41, PRTG, PSMC4, PTEN, PTH1R, PTPN1, PTPRO, PTRH2, QNG1, R3HDM2, RAB11FIP3, RAB26, RALBP1, RANBP6, RAP1GAP2, RAPSN, RASA1, RASA3, RBL1, RBM6, RELA, RET, RETREG1, RFLNA, RGS22, RGS7, RHOBTB3, RHOC, RHPN2, RIPOR3, RMDN1, RNF138, RNF151, RNF19A, RNF207, RNF38, RNF41, RNH1, RPAP2, RPL6, RPN2, RPS3, RPS6KA4, RSPH6A, RSPRY1, RTN2, RTP3, RYR1, SALL3, SAMM50, SAMTOR, SBNO2, SBSPON, SCAPER, SCYGR4, SDK1, SEC16A, SEC24C, SEH1L, SEL1L3, SERPINA7, SERPINF2, SEZ6, SF3B1, SGPP1, SH3PXD2B, SH3YL1, SHROOM3, SIGLEC1, SIRT2, SIVA1, SKA2, SLC13A3, SLC22A1, SLC24A5, SLC25A1, SLC25A10, SLC25A51, SLC35B2, SLC35H1, SLC37A1, SLC44A4, SLX4, SMARCA4, SMC2, SMURF1, SOSTDC1, SP140, SP8, SPAG4, SPATA31A6, SPG7, SPRED1, SPTA1, SRD5A1, SRP68, SSTR3, STARD8, STEEP1, STING1, STMN3, STON2, SYCE2, SYNE3, SYNGR2, SYT6, SYT7, TAF6L, TAFA5, TARBP1, TASP1, TBC1D15, TBC1D17, TBC1D2, TBC1D25, TBC1D31, TBC1D8B, TBCK, TCEAL7, TCERG1L, TCF12, TCF4, TECTA, TEKT5, TEX13A, THAP9, THNSL2, TKTL1, TLCD1, TLE4, TLE5, TLK1, TM9SF1, TMCC1, TMEFF1, TMEM143, TMEM161A, TMEM167B, TMEM200C, TMEM38B, TMTC2, TNFRSF18, TNFSF10, TNIP2, TNS2, TOGARAM1, TOM1L2, TOR1AIP1, TP53, TPSG1, TRAPPC13, TRHDE, TRIM28, TRIP13, TRPV3, TRPV4, TSLIG3C, TSPAN6, TST, TTN, TUBGCP6, TXNRD2, UBALD1, UBE2D2, UBXN8, UEVLD, UGT8, UNC5C, UNKL, UPB1, UPF1, USH2A, USP31, USP49, VCL, VEGFC, VHL, VILL, VLDLR, VPS13B, VWA3A, WDR13, WDR62, WDR81, WDR87, WDR89, WDR97, WEE1, WT1, XPO4, YIPF4, YWHAE, YY1, ZBP1, ZBTB18, ZBTB37, ZC3H18, ZCCHC10, ZDBF2, ZDHHC1, ZFP1, ZFR2, ZGRF1, ZIM3, ZNF18, ZNF217, ZNF219, ZNF292, ZNF304, ZNF334, ZNF335, ZNF33B, ZNF346, ZNF354C, ZNF507, ZNF525, ZNF546, ZNF592, ZNF608, ZNF609, ZNF630, ZNF724, ZNF750, ZNF782, ZNF805, ZNF814, ZNF835, ZNF862, ZSCAN1

Column: mmc3.xlsx-BrM36-Hugo_Symbol
Genes (815): AAGAB, ABCA4, ABCA7, ABCC12, ABCC4, ACADL, ACAN, ACIN1, ACKR1, ACSL1, ACSM1, ACSM2A, ACTN2, ACVR2B, ADAM10, ADAMTS20, ADAMTSL2, ADARB2, ADCY4, ADGRB2, AIG1, AKAP8L, AKT1, ALDH1L1, ALDH9A1, ALG10B, ALG2, ALPP, ALX3, AMDHD2, AMELX, AMER1, AMOTL1, ANAPC11, ANGPT4, ANK1, ANKS1B, ANKZF1, ANTXR2, ANXA13, ANXA8L1, AOAH, AOX1, AP1S1, AP3D1, APC, APOB, APOBEC3F, AQR, ARHGAP31, ARHGAP32, ARHGAP36, ARHGEF4, ARRDC4, ARVCF, ASB5, ASIC1, ASMT, ASPG, ASPM, ASTL, ASXL3, ATAD3B, ATE1, ATP11B, ATP2B2, ATP6V1B1, ATP8A2, ATP8B3, ATP9A, ATP9B, AVPR1B, B4GALNT4, BABAM2, BACH2, BAG6, BARHL2, BBS2, BICRA, BRSK2, BRWD1, BRWD3, BSG, BSN, BTBD17, BTNL3, BUD23, C16orf82, C19orf53, C1orf94, C2, CABP1, CACNA1S, CACNA2D4, CALCRL, CAMTA1, CAPRIN2, CARD11, CARD14, CASR, CBLC, CBLN2, CBX3, CCDC12, CCDC78, CCDC85A, CCKBR, CCM2, CCND1, CD1E, CD248, CDC40, CDC42EP4, CDH22, CDH7, CDH8, CDHR1, CDIN1, CDK13, CDRT15, CELSR3, CEP104, CEP152, CFAP46, CFAP74, CFAP99, CFDP1, CHD7, CHD8, CHEK2, CHML, CHP2, CHRNA4, CHRNA7, CLEC18A, CLEC18B, CLEC1B, CLEC7A, CLIP4, CLRN2, CLYBL, CMC2, CMPK2, CNTLN, CNTNAP2, COBLL1, COL16A1, COL19A1, COL20A1, COL22A1, COL4A4, COL5A1, COMMD1, COQ8A, CORO7, COX7C, COXFA4, CPEB3, CPLANE1, CPLX1, CPXM1, CR2, CRACDL, CRMP1, CROCC2, CSMD3, CTC1, CTHRC1, CTSG, CUBN, CYB561, CYB5R4, CYP11B1, CYP21A2, CYP4F2, CYP4F3, CYRIA, CYRIB, DAGLA, DAZL, DCDC1, DCHS2, DCLK1, DCN, DCP1B, DCTN1, DCTN3, DCUN1D2, DDC, DDX11, DEMA1, DENND2A, DGKD, DIAPH1, DIP2B, DLEC1, DMD, DMRTA2, DMXL1, DNAAF5, DNAH12, DNAH14, DNAH6, DNAH7, DNAH9, DNAI4, DOCK11, DOCK4, DRC11L, DSCAML1, DST, DTL, DTWD2, DTX1, DZIP1, E2F3, E2F4, EBF4, ECEL1, ECM1, EFHB, ELFN1, ELOVL2, ELP5, EML5, EN2, ENTREP2, EPB41L3, EPHA1, EPHA6, EPHA8, EPHB2, EPHB6, EPPK1, ESPNL, ESYT3, ETV3L, EVL, EXOC2, FAAH, FADS6, FAHD2B, FAM178B, FAM234B, FARS2, FASN, FAT4, FBRS, FGD6, FGG, FHIT, FKBP14, FOCAD, FOXI3, FPGT-TNNI3K, FRY, FUCA1, GAK, GALC, GAPT, GAS7, GASK1B, GEM, GK3, GLB1L2, GLB1L3, GLYATL2, GMIP, GOLGA6L2, GOLGA7, GOLGB1, GOLIM4, GPAT2, GPM6A, GPR179, GPR18, GPRC5B, GPRIN2, GPX1, GRAP2, GRHL1, GRHPR, GRID1, GRIK1, GRIK3, GRIN2D, GRIP2, GRM5, GSC2, H1-8, HACE1, HAPLN2, HDLBP, HECA, HES1, HEYL, HFM1, HHIPL1, HHLA2, HLTF, HMCN1, HOOK2, HOXA10, HPSE2, HRNR, HS2ST1, HS3ST4, HSPG2, HYDIN, IFIH1, IFT172, IGFN1, IL18R1, IL31, IL7R, IMMT, INHBC, INPP5E, INTS2, INTS3, INTS8, ITGA3, ITGB3, ITGB4, ITPKA, JAG1, JAKMIP1, JARID2, JPH3, KANK1, KANSL2, KASH5, KAT6B, KCNMA1, KCNS1, KCNT1, KHDC1, KIAA0232, KIAA0513, KIAA1614, KIF20B, KIF7, KLF4, KLHDC1, KLHL30, KLK9, KRABD2, KRTAP13-1, LAMB3, LARS1, LAS1L, LCN9, LCOR, LCORL, LDB3, LEF1, LHCGR, LILRB2, LILRB3, LIPI, LPCAT1, LPCAT4, LRGUK, LRIT2, LRP1B, LRRK1, LTBP2, LYPLA1, MAP2, MAP3K19, MAPK12, MARCHF11, MARCO, MASP1, MATN2, MBTD1, MEIOSIN, MGAT5, MGAT5B, MICALL2, MIDN, MIGA1, MKI67, MMEL1, MNDA, MNMIP1, MOCS2, MOCS3, MON2, MPV17, MRC2, MRGBP, MROH2B, MROH5, MRPS5, MRTFB, MT-ND1, MTCL1, MTNR1B, MUC16, MUC17, MUC19, MUC3A, MUC5B, MUC6, MXI1, MYBL2, MYH1, MYH2, MYH6, MYH9, MYO18A, MYO18B, MYO3A, MYO7B, MYORG, MYRFL, MYT1, NAA35, NANOGP8, NDUFB2, NEB, NELL1, NEU3, NEURL4, NEXMIF, NF1, NFIA, NFYC, NGFR, NHLH2, NIBAN3, NINJ1, NKAIN3, NKD2, NLGN3, NLRC3, NLRC4, NLRP3, NLRP7, NOBOX, NOL4L, NOTCH1, NOTCH3, NPAP1, NRG2, NRP2, NRROS, NRXN3, NTRK3, NUB1, NUF2, NUP205, NXN, NYAP1, NYX, OGDH, OLFML2B, OPRD1, OR10J1, OR2B11, OR2L3, OR2M7, OR2T1, OR3A1, OR4C16, OR4C6, OR51B5, OR51G1, OR51Q1, OR6C65, OR8J3, OR9A4, OR9Q2, OTOA, OTOF, OTOG, OTOP2, OTUD6B, OVCH1, PACS1, PADI2, PADI6, PARD3B, PARP15, PARP6, PCARE, PCDH18, PCDH7, PCDHB11, PCDHB2, PCDHB8, PCDHGB4, PCGF6, PCK1, PCNX2, PCOLCE2, PDE10A, PDE2A, PDE3A, PDS5A, PEG10, PFKFB3, PFKP, PGK2, PGM1, PHACTR4, PIGO, PIK3CA, PITPNA, PKD1L2, PKHD1L1, PKP4, PLA2G2F, PLAA, PLAGL1, PLAUR, PLEKHB2, PLEKHG4B, PLK5, PLOD3, PLXNB1, PLXNB3, PLXND1, PMP2, POLR2E, POTEA, PPA2, PPP1R1C, PPP2R2C, PPP4R2, PRAMEF17, PRICKLE2, PRKCB, PRKRA, PRLH, PROM2, PRR14L, PRR36, PRRC2B, PRSS1, PSCA, PSD, PSMD7, PTGER4, PTGR3, PTK2, PTPRN2, PTPRO, PTPRU, PTPRZ1, PXDN, PXDNL, QKI, QTGAL, RAB2B, RAB39B, RABL6, RAD51C, RAD54B, RAF1, RALGDS, RANBP2, RAPGEF4, RBFOX1, RBFOX3, RBM20, RBMX, RCOR1, RCVRN, RELN, REXO1, RGS14, RGS4, RHBG, RHEBL1, RHOBTB1, RHOH, RIF1, RIMS2, RIMS3, RNF123, RNF150, RNF17, RP1, RP1L1, RPF2, RPL23A, RPS12, RPSA, RSPO2, RSRC2, RUBCN, RUNX1, RXFP2, RXFP3, RYR1, RYR2, SAAL1, SACK1H, SAMSN1, SAMTOR, SATL1, SAXO2, SCN1A, SCN1B, SCN5A, SCN9A, SDK1, SEC16A, SEC31A, SEMA4C, SETBP1, SFTPB, SGSM2, SH2D1B, SH3RF3, SHOX, SHROOM2, SHROOM3, SI, SIDT1, SIGLEC9, SIK2, SIPA1L2, SKOR1, SLC15A2, SLC19A1, SLC27A6, SLC34A2, SLC35F2, SLC36A4, SLC4A3, SLC5A12, SLC5A7, SLC6A15, SLC6A3, SLITRK3, SLITRK4, SLITRK6, SMARCA4, SMC1A, SNAPIN, SNRNP27, SNTG2, SNX17, SPAG7, SPATS1, SPEG, SPEN, SPG7, SPRED2, SPRR2F, SPTA1, SPTAN1, SPTBN2, SPTBN4, SRBD1, SRC, SRCAP, SRGAP2B, SRRM3, SSBP4, SSU72, SSUH2, ST6GALNAC3, STAB2, STAC2, STC2, STK25, STPG1, SULT1A1, SUMF2, SUMO3, SYCE1, SYDE2, SYT10, TACR3, TAF5L, TBC1D22B, TBC1D28, TBC1D3B, TBC1D8B, TBX21, TCTN1, TDRD15, TEKT4, TELO2, TENM2, TENM3, TEX50, TEX51, TFAP2A, THAP5, THUMPD1, TIAM1, TICAM1, TLL1, TLN1, TLR5, TMED5, TMEM132C, TMEM158, TMEM184B, TMEM201, TMEM215, TMEM229B, TMEM9, TMIGD2, TMPRSS9, TMTC1, TNFSF12, TNNT1, TNR, TOGARAM1, TP53, TPO, TRIM10, TRIM40, TRIM45, TRIM58, TRIM6, TRIM74, TRIML2, TRIP11, TRPC4, TRPC7, TRPM1, TRPM2, TRPM4, TSHZ1, TTC24, TTC39B, TTN, TUB, TUBB8B, UBAC1, UBE2D4, UBE2W, UBE3C, UFSP2, UGT2A2, UGT2B15, UGT2B7, UHRF2, UNC5B, UNC5D, UNKL, UPK1B, UQCRC1, UQCRFS1, URB1, URGCP, UROC1, USH2A, USP17L15, USP24, USP34, USP39, USP46, USP9X, UXT, VAPB, VPS13B, VPS13C, VSTM1, VSTM2A, VSX1, VWA5A, WDFY3, WDR19, WDR43, WDR49, WNT2, XXYLT1, YTHDF1, YTHDF2, ZAN, ZAP70, ZBED8, ZBTB35, ZDHHC5, ZFAT, ZFPM2, ZIC1, ZIK1, ZMYM3, ZNF112, ZNF138, ZNF232, ZNF251, ZNF254, ZNF358, ZNF365, ZNF407, ZNF43, ZNF469, ZNF479, ZNF486, ZNF502, ZNF506, ZNF516, ZNF559, ZNF595, ZNF676, ZNF679, ZNF703, ZNF705A, ZNF726, ZNF732, ZNF800, ZNF804B, ZNF831, ZNF841, ZSCAN18
